Paper: PMC5663812
Source: Rummagene, which extracts columns of genes from supplementary tables. Genes are given as human symbols even where the study used another organism, and not in the table's order.

Column: 401_2017_1771_MOESM2_ESM.xlsx-Table_S7-Unnamed_1
Caption: Supplementary material 2 (XLSX 1119 kb)
Genes (111): ACER3 AGAP2 ALG8 ANO6 ARMC8 ASTN2 ATG10 ATP6V1E2 BET1 CACNA2D1 CAMSAP2 CAPZB CBX5 CCM2L CCND2 CD163L1 CD22 CD63 CDC42BPA CELF1 CELSR2 CEP83 CFAP91 CFDP1 CHCHD7 CHRNB2 CLHC1 COPB2 CSDE1 CUL2 CUX2 DCTN2 DERA DLGAP4 DSG1 EIF4G3 EXT2 FBXL20 FGD4 FXN GCN1 GOLGB1 GPATCH11 GPR158 GRIK4 HEATR6 IL1R1 KIF13B KIF5A LCOR LNX1 LONRF2 LRMDA LSAMP MAST1 MBD6 MFHAS1 MGA MINDY3 MMD2 MTAP MTMR4 MTMR9 MYBL1 MYO16 MYO5B NAA20 NAA25 NCOA6 NF1 OS9 P4HA1 PCOLCE PIP4K2C PLAG1 PLBD2 POFUT1 POLR3F PRKCA PRKCZ R3HDM2 RAD51B RERE REV3L RIGI RNF149 RPS6KB1 SHISA9 SLC2A5 SMOX SOX5 SPAG16 SPAG9 SRGAP1 TECPR2 TIGAR TMEM106B TMEM117 TMIGD3 TMT1A TPCN1 TSPAN31 UBE2K USP32 USP34 WAPL WDFY4 ZBTB20 ZNF200 ZNF532 ZZEF1

Column: 401_2017_1771_MOESM2_ESM.xlsx-Table_S7-Unnamed_5
Caption: Supplementary material 2 (XLSX 1119 kb)
Genes (111): ABCF1 ABI1 ADD3 ADGRL3 AGAP2 ANKRD10 ANXA7 AP2B1 ATP23 B4GALNT3 BEST3 BICD1 BTBD7 C1QTNF1 CACNG4 CAPS2 CAPZB CDC42BPA CDK4 CEP83 CFAP61 CFDP1 CHD6 CHD7 CUL2 CUX2 DCAKD DDX42 DLGAP4 DNAJC3 DOCK1 EIF3E EPAS1 GMPR2 GOSR1 GOSR2 HIPK2 HLA-B HLA-C KIAA1958 KIF13A KLF10 LAMA4 LCOR LRATD2 LRRCC1 LTN1 LYZL2 MAP4K4 MC2R MET METTL1 MPDZ MSI2 MUC19 N4BP2 NLGN1 NRXN1 OS9 PAG1 PIGBOS1 PITPNB PLXNC1 PNPT1 PPM1D PPP1R18 PPP1R42 PRDM5 PSMA1 PSMD9 PTPRD PTRH2 RALGAPB REEP3 RFC5 RND1 SF3A3 SLC15A5 SLC38A8 SORBS1 SOX5 SPATA31F3 SPRY4 STAU1 SUGP2 TANC2 TANGO6 TBX5 TENM2 TENM4 TJP2 TMEM116 TMEM132B TNKS TP53INP2 UBE2C UBR5 UNC119 USP16 VAC14 VCAN VWA5B1 VWDE WSB2 XKR6 XPNPEP1 ZFYVE26 ZNF438 ZNF568 ZNF664-RFLNA ZPBP2

Column: 401_2017_1771_MOESM2_ESM.xlsx-Table_S8-Unnamed_1
Caption: Supplementary material 2 (XLSX 1119 kb)
Genes (759): AACS ABCA5 ACAP1 ACAP2 ACSL1 ACVR1B ADAM17 ADAMTS17 ADAMTSL1 ADCY1 ADGRB2 ADO AGAP2 AGBL4 AGRN AGTRAP AKAP13 AKAP6 AKAP9 AKT3 ALG13 AMBRA1 ANGPT1 ANK2 ANKIB1 ANKRD52 ANKS1A ANLN AP1B1 AP1G1 AP2A1 ARHGAP17 ARHGDIG ARHGEF2 ARHGEF25 ARID1A ARID2 ARID5B ASB18 ASH1L ASPM ATAD1 ATG14 ATG5 ATP23 ATP2B4 ATP6V0A1 ATR ATXN1 ATXN2 AVEN AVIL AVL9 AXIN1 B4GALNT1 BAG1 BCAT2 BCR BEST3 BIN1 BLM BORCS5 BPHL BTBD9 BTG2 C11orf97 C1QB C1orf185 C6orf89 C9orf152 CACNA1C CACNA2D1 CACNB4 CALCRL CAMP CAMTA1 CAPN5 CAPRIN1 CAV1 CBX5 CCDC127 CCDC3 CCDC32 CCDC60 CCDC83 CCNT1 CCT3 CCT5 CD37 CDC42BPA CDC42BPB CDC5L CDIN1 CDK12 CDK13 CDK2AP1 CDK4 CECR2 CELSR2 CEMIP CENPU CEP170 CEP41 CEP85L CFAP36 CFAP46 CHCHD2 CHEK2 CHIC2 CHID1 CHMP1A CHN2 CIC CLCN6 CLEC16A CLTCL1 CNOT2 CNTLN COBL COL16A1 COL4A2 COMT COXFA4L2 CPED1 CPM CPNE2 CPNE5 CPS1 CPSF6 CPT1C CRACR2A CREB5 CREBZF CRYAB CS CSMD2 CSPG4 CSRP1 CTDSP2 CTNNAL1 CUX2 CYP27B1 CYP51A1 DAP DARS1 DBNDD1 DBX2 DCC DCLK2 DCTN2 DCUN1D4 DDIT3 DDX17 DDX60L DENND4C DESI2 DGKD DIP2B DLG4 DLGAP1 DNAH5 DNAH8 DNER DNM3 DRG1 DSC3 DSE DSTN DTNBP1 DTX3 DUS2 DYNC1I1 DYRK1A ECE2 ECEL1 EEF1AKMT3 EEIG1 EGFR EHHADH EIF1 EIF2AK2 EIF2S2 EIF3K EIF4G1 EIPR1 ELAPOR2 ELAVL4 ELF2 ELMO1 EMC1 EMC4 EMSY ENO1 ENTREP1 ERC1 ERCC2 ERP44 ESD ESPL1 ESPN ETV6 EVA1C EXOC2 EXOC6 EXOSC10 EXT2 FAM131A FAM168A FAN1 FARP1 FBXO3 FBXW9 FER FERRY3 FGF19 FGF2 FGFRL1 FIBP FMN1 FMNL2 FMOD FOCAD FOXK1 FOXM1 FOXN3 FREM2 FTL FUT8 G2E3 GALNT17 GALNT8 GAP43 GAPDH GATA3 GATAD2B GBX2 GFAP GGTA1 GIGYF2 GLI1 GLI3 GLYATL2 GLYR1 GNA14 GNB1 GNS GOSR2 GPHN GPLD1 GPM6A GPR37L1 GSDMA GSK3B GTF2H3 GUCY2D H2AZ2 HARBI1 HBA2 HDAC9 HECW1 HIBADH HLA-A HLA-DQA1 HLA-DRB1 HLA-G HLCS HM13 HOPX HOXC10 HPCAL4 HSP90AB1 HSPB7 HSPBP1 HTR2A HUNK HYAL4 ID1 IDE IFNG IFT46 IGDCC4 IGF2R IKZF4 IL15 IL32 IMMP2L IMMT IMPA1 INHBE INIP INPP4B INTS13 IPO4 IQCC ITGB8 ITPR2 JADE1 JAZF1 JDP2 JMJD8 JUND KANSL2 KASH5 KAT6B KCNAB2 KCND3 KCNMA1 KCNN3 KCNN4 KCTD1 KCTD20 KDM2B KDM4B KDM4C KDM5B KEAP1 KHDRBS2 KIAA0753 KIDINS220 KIF1B KIF5A KIT KLHL7 KRIT1 KRT6A KRT78 KSR2 LANCL2 LDB3 LEPR LGALS14 LGALS2 LGR5 LHFPL4 LHPP LIFR LIN52 LIN7C LINGO2 LMF1 LNX1 LONP1 LONRF2 LPGAT1 LRP1 LRP12 LRRC66 LRRC8A LRRN2 LSAMP LTB4R LTBP2 LUC7L M1AP MACROD2 MALRD1 MAML3 MAN1A2 MAP2K4 MAP3K4 MAP6 MAPK8IP3 MBD6 MBNL2 MBOAT2 MDGA1 MDM2 MDM4 MEF2D MEGF9 METTL1 MEX3C MGA MICU3 MLLT1 MLLT3 MOB3A MOCS1 MPHOSPH9 MPLKIP MRPL48 MRPS31 MSH4 MSR1 MT2A MTAP MTCH1 MTF1 MTMR6 MTOR MYG1 MYL6 MYL6B MYO18B MYRFL MYT1L NAA30 NAB2 NALF1 NAV2 NBAS NBPF3 NCAPD2 NCF4 NCOR2 NDRG3 NDUFA3 NELL2 NF1 NF2 NFASC NFATC1 NFIA NFIC NFIX NFKBIA NFX1 NIBAN1 NIPSNAP2 NISCH NLGN4X NLRP11 NMU NOD1 NOS1AP NPAS2 NR2C1 NR3C1 NRBF2 NRCAM NRXN1 NSD1 NSL1 NSMCE1 NT5E NTN4 NTRK1 NUBPL NUDT2 NUP107 NXPH1 OBP2B OPA3 OR51S1 OS9 OSTM1 OTUD7A PACRG PAFAH2 PAK3 PALM2AKAP2 PARP11 PATL1 PCBP2 PCDH10 PCDH15 PCDH9 PCGF3 PCGF5 PCM1 PDCD11 PDCD2L PDCL2 PDGFRA PDZRN4 PEF1 PER3 PERM1 PEX14 PEX5 PFDN5 PFKM PGAP1 PGD PHF3 PHTF2 PICK1 PIGG PIK3C2A PIK3C2B PIP4K2C PIP5K1A PITPNB PITPNM2 PKNOX2 PLD5 PLEKHA6 PLEKHG1 PLXNC1 PMP22 PNMA8A PNPLA1 POLE3 POLL POLN POLR2A PPARD PPIL1 PPM1H PPP1R17 PPT1 PRCP PRELP PREX1 PRKAR1B PRKCZ PRKD1 PRKN PRM1 PRMT9 PSAP PSPC1 PTEN PTK2 PTMS PTPRD PTPRS PUM2 PXDN QKI QRSL1 R3HDM2 R3HDM4 RAB27A RAB3IP RAB4A RAD18 RAI1 RALGAPB RAMP1 RASA2 RAVER1 RB1 RBFOX2 RCC1 RECK RECQL RERE RGS6 RHOJ RHPN2 RIC8A RILPL1 RINL RMI1 RND2 RNFT2 ROS1 RPA2 RPL31 RPL38 RPS6KC1 RPUSD3 RREB1 S1PR5 SAXO6 SCARB1 SCCPDH SCD5 SCFD2 SCG5 SCN10A SDC4 SDCCAG8 SDF2L1 SDHA SDK1 SDS SEC23IP SEC61G SEC62 SEC63 SERTAD2 SEZ6L SFI1 SFSWAP SGCB SH3GL3 SIAE SIRT2 SKAP2 SLC10A2 SLC12A6 SLC1A6 SLC22A23 SLC25A1 SLC29A1 SLC2A13 SLC31A1 SLC35E3 SLC38A4 SLC39A9 SLC45A1 SLC48A1 SLC4A8 SLC7A5 SLC9A9 SLCO1C1 SLIT1 SMAD4 SMARCA2 SMARCA4 SMARCC2 SMURF1 SMYD3 SNRPD2 SNRPN SNTG2 SNUPN SNX6 SOD2 SORL1 SOX13 SP4 SPAG1 SPINDOC SPINK8 SPINT2 SPRING1 SRCAP SRF SRGAP1 SRL SRM SRP68 SRPK1 SRRM1 SRSF4 SSBP4 SSR1 SSU72 STAMBPL1 STARD9 STAU2 STK40 STMN1 STOX1 STX12 STX1A STYXL1 SUDS3 SUGCT SUMF2 SUMO2 SUPT5H SYNE1 SYNRG SYT12 TAF12 TAF1B TAF1C TAOK1 TAOK3 TARBP2 TBC1D14 TBC1D8 TCAIM TCF25 TFEB TFRC TGM2 THBS3 THRAP3 THSD4 TIAM2 TIMP2 TK1 TM9SF3 TMBIM4 TMBIM6 TMEM106B TMEM117 TMEM131 TMEM132B TMEM217 TMEM218 TMEM222 TMEM234 TMEM51 TMEM59L TMIGD3 TMPO TMPRSS3 TMTC3 TNRC18 TOGARAM1 TOMM7 TOX TRABD2B TRAPPC6A TRIM44 TRIM9 TRUB1 TSFM TSPAN31 TSPAN8 TSPAN9 TTC28 TTC6 TTLL5 TUBB6 TWSG1 TXNDC12 TXNRD2 UBB UBE2R2 UBIAD1 UBXN2A ULK4 UNC13B UNC13D UNC5B UNKL USP46 USP5 UTRN VAMP3 VASH1 VAT1 VAV2 VOPP1 VPS13D VPS39 VPS50 VWC2 WARS1 WDFY1 WDR20 WDR59 WDR62 WDR7 XPO4 YAP1 YARS1 YEATS4 YIPF1 ZC3H18 ZC3H4 ZDHHC14 ZEB2 ZFAND1 ZFAND3 ZNF132 ZNF143 ZNF273 ZNF345 ZNF48 ZNF532 ZNF544 ZNF549 ZNF557 ZNF587B ZNF610 ZNF614 ZNF713 ZNF716 ZNRF1 ZNRF3 ZRANB3

Column: 401_2017_1771_MOESM2_ESM.xlsx-Table_S8-Unnamed_5
Caption: Supplementary material 2 (XLSX 1119 kb)
Genes (783): AACS AAK1 AASDH ABCB1 ABCC3 ABL1 ABLIM1 ACER2 ACOT7 ACTN2 ACTN4 ADGRL3 AFF3 AFG1L AGAP2 AGAP3 AGK AGL AGPAT3 AKAP10 AKAP11 AKT3 ALDH3A2 ALOX12B ANAPC7 ANKS1A ANKS1B AP1B1 AP1M2 APC APOL6 APPL2 ARFGEF2 ARHGAP10 ARHGAP21 ARHGAP39 ARHGAP42 ARHGAP6 ARID1B ARID2 ARID4B ARIH2 ARL5B ARMC1 ASAP2 ASB9 ASCC3 ASIC2 ASPNAT ASTN2 ATG13 ATP11B ATP13A3 ATP23 ATP2A2 ATP2B4 ATP6V1E1 ATP9B AVIL AVL9 BCL11B BCL2L13 BCORL1 BEST3 BET1 BICRAL BLM BLTP3B BLVRA BMP7 BPIFB4 BRAF BRPF3 BTBD1 C12orf42 C1QTNF1 C2CD5 C3 C3orf70 C6orf52 C6orf89 C8orf33 C9orf78 CAAP1 CABIN1 CACNG7 CALU CAMKK2 CAP2 CAPS2 CAPZA2 CASD1 CASK CATSPERD CBX3 CCDC127 CCDC167 CCDC60 CCND3 CCT6A CD24 CD2AP CD8B CDC25A CDC37L1 CDC42EP1 CDC42SE2 CDC50A CDC6 CDH3 CDIN1 CDK17 CDK2AP1 CDK4 CDK5RAP2 CDKN2A CDS2 CDX2 CDYL CEP128 CEP135 CEP85L CFAP77 CFAP97 CHCHD2 CHD7 CHIC2 CHMP1A CIC CLCN6 CLEC16A CLOCK CLP1 CLPTM1 CLPTM1L CLTA CLU CMTM4 CMTR1 CMYA5 CNOT2 CNST CNTN1 COA1 COBL COL1A2 COL26A1 COQ10A CPA5 CPAMD8 CPEB4 CPED1 CPM CPSF6 CRACD CRB2 CRCP CRYL1 CSMD2 CTDSP2 CTNND2 CTSB CUX1 CUX2 CYCS CYP51A1 CYSLTR2 DAB2IP DCAF5 DCST1 DCTD DCUN1D1 DCUN1D4 DDX17 DENND11 DENND3 DEPDC5 DHRS13 DHX37 DIAPH1 DIAPH3 DIP2B DKC1 DLG1 DMD DNAAF11 DNAH10 DNAH8 DNAJC18 DNER DOCK1 DOCK4 DOCK6 DPF3 DPY19L2 DRAM1 DTX3 DYNC1LI1 DYNLL1 EEF1AKMT3 EGFR EGLN3 EIF2B2 ELAVL2 ELF2 ELP4 EMC3 EMP3 ENHO ENO1 ENO2 ENPP1 ENTPD7 EPB41 EPHB2 EPS15 ERCC2 ERFE ERP44 ERRFI1 EXOC3L2 EXOC4 EXOSC10 EYS FAABTP FAM120B FAM219A FANK1 FAS FBLN5 FBRSL1 FBXL18 FBXO10 FBXO7 FCGRT FERRY3 FGFR3 FIP1L1 FKBP15 FKBP8 FMN1 FMNL2 FMNL3 FOCAD FRMD5 FRMPD4 FRS2 FRYL FTL FUT8 FYN GAB1 GALNT1 GALNT10 GATAD1 GDI1 GET3 GFAP GIGYF2 GLIPR2 GLT1D1 GLYR1 GNGT1 GOLM2 GON4L GPM6A GPNMB GRB10 GRID2 GRK5 GSAP GSX2 GTF2H3 GTF2IRD1 GTF3C1 GTPBP6 HDAC3 HDAC7 HDLBP HEATR5A HERPUD1 HIP1 HIP1R HIVEP3 HLA-B HLA-C HLA-DQA2 HLCS HMHB1 HMOX1 HOPX HROB HS3ST4 HSF1 HSP90B1 HSPB8 HTRA3 HYOU1 ICE2 ID4 IFNG IFT140 IGF2R IGFBP4 IGFBP7 IGLL5 IKZF1 IL1RAPL2 IL26 IMMP2L INIP INPP4B INPP5B IQGAP1 ITM2C IZUMO3 JAGN1 JAZF1 JMJD1C KCNH2 KCNMB4 KCTD5 KDM2A KDM2B KDM4B KDM6B KDR KICS2 KIDINS220 KIF1A KIF5A KIT KLHDC10 KLHDC8A KLHL7 KPNB1 KRT14 KSR2 LANCL2 LDAH LGALS2 LGALS3BP LGMN LGR5 LHX6 LIMCH1 LINGO2 LMLN LMNB2 LPAR1 LRBA LRFN2 LRIG3 LRP1 LRP12 LRRC4B LRRC73 LRRFIP1 LRRN2 LSAMP LTA4H LYPD5 LYZ M6PR MACROD1 MAGI2 MAP3K13 MAP3K4 MBOAT2 MC2R MCCC1 MDM2 MDM4 MED1 MED13L MED15 MED20 MEGF8 MEIS2 MELK MET MFSD6 MLXIP MMP17 MOB3B MOCS1 MON2 MORN3 MPC1 MPHOSPH9 MPLKIP MRC2 MRPL50 MRPS17 MRTFA MSL3 MT2A MTAP MTCL3 MTMR14 MTMR3 MTOR MTRFR MTSS1 MTUS1 MXRA7 MYCBP2 MYG1 MYH9 NAA60 NALCN NCAM2 NCOR2 NDUFA8 NDUFC1 NEGR1 NFASC NFATC3 NFKBIE NFX1 NGEF NHEJ1 NIPSNAP1 NIPSNAP2 NOC4L NOP16 NOTCH1 NPAS3 NPR1 NR2C1 NR3C2 NRF1 NRP1 NRSN2 NSL1 NTN1 NUDT16L1 NUDT2 NUP107 NUP98 NWD2 OPA3 OS9 OSBPL8 OTOGL OXR1 PAICS PAQR8 PARK7 PCBP4 PDE10A PDGFRA PDLIM5 PDSS2 PEAK1 PELI2 PEPD PEX1 PGBD2 PGC PGD PGF PGS1 PHC2 PHKG1 PHOSPHO1 PI16 PI4KA PIAS4 PIK3C2B PIM1 PIP4K2C PITPNM2 PLA1A PLCL1 PLEKHA6 PLEKHM2 PLOD2 PLXNA4 PMP2 POLA1 POMT2 PON2 POR POU2F2 POU6F2 PPARG PPFIA4 PPIL1 PPM1H PPP1R12A PPP1R14A PPP1R7 PPP1R9A PPP2R2A PPP2R2B PPP4R3A PPP6R2 PRDX2 PREX1 PRIM1 PRKAR2A PRKN PRPH2 PRR5L PSMD1 PSPH PTBP2 PTBP3 PTCHD4 PTGES2 PTK7 PTPRM PTPRR PTPRS PTPRT PTPRU PTPRZ1 PXDN PYM1 QKI R3HDM2 RAB3IP RAB6A RAB9A RABGEF1 RACK1 RALA RAMP1 RANBP3 RAPGEF5 RARA RAX RBFOX1 RBM20 RBM33 RBMS2 RCAN1 RECK REEP3 RELB RERE RGS3 RHBDD1 RIGI RILPL1 RIN3 RIOK3 RNF150 RNF19B RNF2 RNF216 RNF31 RNLS RPL10 RPL6 RPS20 RPS4Y1 RRM1 RTF2 RTN1 RTN3 RUBCN S100B SAMHD1 SBNO1 SCAF1 SCAF8 SCEL SCML4 SCN8A SEC14L5 SEMA3A SEMA6B SENP1 SENP5 SENP7 SERPINB6 SETD1B SF3A3 SF3B3 SFRP5 SFSWAP SFT2D1 SGCB SGCE SGSM1 SGSM3 SH2B3 SH3D19 SH3PXD2A SHB SHISAL1 SKAP2 SKI SKIDA1 SLC11A2 SLC12A8 SLC16A7 SLC22A3 SLC22A5 SLC25A1 SLC25A26 SLC27A2 SLC29A1 SLC2A10 SLC2A13 SLC2A14 SLC31A1 SLC35E3 SLC51A SLC9A8 SMARCA1 SMC3 SMIM13 SMU1 SMURF1 SNORC SNRPD3 SNRPE SNTG1 SNX13 SNX29 SNX30 SNX6 SNX9 SOBP SOD2 SORBS2 SOX5 SP3 SPARC SPATS1 SPCS1 SPECC1 SPINK2 SPIRE2 SPMAP2L SPMIP3 SPMIP6 SPP1 SPP2 SPRED2 SPRING1 SPTLC2 SPTLC3 SRGAP1 SRRM4 SRRT STAG2 STAMBPL1 STIM1 STK17A STK33 STMND1 STON2 STRBP STX17 STXBP6 SUDS3 SUGCT SUMF2 SYN3 SYTL3 TAB1 TACC2 TACC3 TAF8 TAFA2 TANGO2 TAOK3 TBC1D15 TBC1D30 TCTN1 TDP2 TDRD3 TECTA TERT TFAP2D TFAP4 TFEB TFRC THAP4 THAP7 THRA THSD4 TIGAR TJAP1 TK2 TLN1 TM9SF4 TMED10 TMED4 TMEM106B TMEM120A TMEM120B TMEM132B TMEM165 TMEM181 TMEM192 TMEM209 TMEM222 TMEM245 TMEM259 TMEM50B TMEM67 TNFRSF21 TNFSF18 TNFSF4 TNK2 TNPO3 TP53BP1 TP53I11 TPK1 TRA2A TRAK1 TREM2 TRIM24 TRIO TRIP12 TRPC7 TRPM3 TSFM TSPAN31 TSPAN33 TSPAN8 TTLL11 TXN TXNDC11 UBAP2 UBE2R2 UBIAD1 ULK4 UNK USP15 USP49 VEGFA VEZT VOPP1 VPS13D VPS37A VPS37D VSIG10 VTI1A VWA3A VWC2 WAC WARS1 WASHC4 WDR17 WDR31 WDR43 WRAP53 WSCD1 WT1 XPO5 XRN1 XXYLT1 YEATS2 YEATS4 ZBTB4 ZCCHC17 ZCCHC7 ZDHHC5 ZFAND3 ZFP37 ZFPM2 ZFTRAF1 ZNF134 ZNF135 ZNF292 ZNF398 ZNF544 ZNF550 ZNF598 ZNF664-RFLNA ZNF669 ZNF689 ZNF713 ZNF804B ZNF91 ZSWIM6 ZYX

Column: 401_2017_1771_MOESM2_ESM.xlsx-Table_S9-Table_S9_List_of_genes_that_showed_a_significantly_different_methylation_level_in_the_promoter_region_between_DCGs_and_cerebral_high-grade_gliomas
Caption: Supplementary material 2 (XLSX 1119 kb)
Genes (28): ADH1B B3GNT7 CSTB DMRT2 DNAH14 FBN2 FOXG1 GPR22 IRX2 ITGA9 KIF25 KMT2E LCE4A MAP1S MYOZ2 NUAK1 OR1S2 OR5B3 OTOGL PAH S100A1 SLC22A10 SOX10 SYN2 TMEM244 TNFAIP1 TTC12 UCN3
